Paper: PMC10337962
Source: Rummagene, which extracts columns of genes from supplementary tables. Genes are given as human symbols even where the study used another organism, and not in the table's order.

Column: pone.0281033.pdf-0-Unnamed_0
Genes (6): CCL2 IL10 IL13 IL2 IL4 IL6
